Gene lists read by software from the paper's tables and supplementary files (Rummagene). Names were converted to human gene symbols, whatever the organism studied; row order is not kept.

Genes (89): NFXL1 USF3 UBALD2 TCEANC2 MIDN TTC17 POLK TMCC1 SPOPL DCLRE1C QSER1 TSEN54 LYSMD3 GSKIP MRPL35 NRDC MAN2A1 KLHL42 NAMPT C14orf119 CREB5 DOCK11 CYBA GIT2 GATAD2A FNIP2 RNF146 AP5M1 MTRFR PHF5A ORMDL3 MXD1 PIK3CG CMTM2 MED31 EMSY ATP6V0E1 ALPK1 IFNAR1 RAB10 PROK2 ETNK1 FBRSL1 SLC25A37 ST8SIA4 XPO5 ZNF398 CHMP4B ASH1L VPS50 PHF20L1 CHM JMJD1C EGR1 IRAG1 PPIL1 ZC3H13 STK17B RPRD1A GPD2 NFIC SAR1B TMEM154 TRAPPC11 CCDC126 DHRS9 MTO1 FSAF1 SLFN11 RAB27B PTGR3 IRF2BP2 CARD6 RBBP6 MPRIP CNST PNPLA8 ESCO1 IFIT2 NRBF2 STEAP4 KMT2D UBE2B SAMD9L VPS35 NCOA7 PEAK1 TNFRSF10C ZNF420
Column: peerj-07-6343-s005.csv--Ensembl_Gene_ID
Caption: Original results of PPIThe raw results obtained by PPI analysis were exported by the GeneMANIA plugin in Cytoscape  Click here for additional data file

Genes (92): SLC25A37 ESCO1 ZC3H13 PROK2 ST8SIA4 CHMP4B AP5M1 MAN2A1 CYBA LYSMD3 DOCK11 IRAG1 NFIC TCEANC2 SAMD9L NRDC ATAD1 ZNF420 ATP6V0E1 CCDC126 KMT2D RBBP6 PTGR3 JMJD1C MRPL35 TMCC1 RNF146 MTRFR IFIT2 GPD2 RAB27B TSEN54 CARD6 SLFN11 CHM STK17B IRF2BP2 VPS50 VPS35 IFNAR1 FBRSL1 CNST RAB10 MPRIP RPRD1A QSER1 DHRS9 FNIP2 UBE2B ETNK1 MED31 SAR1B ORMDL3 GSKIP CMTM2 DUSP16 PHF5A EGR1 STEAP4 POLK TMEM154 MT-ATP6 TTC17 ZNF398 KLHL42 MIDN ASH1L MTO1 NFXL1 PNPLA8 FSAF1 MXD1 GATAD2A SPOPL PPIL1 NRBF2 DCLRE1C NAMPT PEAK1 EMSY USF3 UBALD2 C14orf119 PIK3CG TRAPPC11 CREB5 NCOA7 XPO5 GIT2 PHF20L1 TNFRSF10C ALPK1
Column: peerj-07-6343-s005.csv--gene_name; peerj-07-6343-s006.xlsx-Sheet1-Unnamed_0
Caption: Original results of PPIThe raw results obtained by PPI analysis were exported by the GeneMANIA plugin in Cytoscape  Click here for additional data file

Genes (53): RPRD1A CARD6 PHF5A CNST KMT2D DOCK11 GSKIP AP5M1 PROK2 ZNF398 UBE2B MTRFR ETNK1 FNIP2 POLK VPS35 CHMP4B DCLRE1C STEAP4 ST8SIA4 MAN2A1 ZC3H13 ATP6V0E1 IFIT2 RBBP6 IRAG1 TSEN54 CYBA DUSP16 JMJD1C PNPLA8 NCOA7 TNFRSF10C GATAD2A MED31 IFNAR1 CHM NFIC SPOPL SLC25A37 PHF20L1 NFXL1 USF3 EMSY DHRS9 NAMPT EGR1 ASH1L STK17B KLHL42 NRDC SAR1B MPRIP
Column: peerj-07-6343-s005.csv--Synonym
Caption: Original results of PPIThe raw results obtained by PPI analysis were exported by the GeneMANIA plugin in Cytoscape  Click here for additional data file

Paper: PMC6368838
